Gene lists read by software from the paper's tables and supplementary files (Rummagene). Names were converted to human gene symbols, whatever the organism studied; row order is not kept.

Genes (5): TCF19 GAPDH RNMT NOPCHAP1 GDF15
Column: 41598_2025_Article_1180.nxml-Table_2-Gene_Name

Paper: PMC12062303
